Paper: PMC6594639
Gene lists read by software from the paper's tables and supplementary files (Rummagene). Names were converted to human gene symbols, whatever the organism studied; row order is not kept.

Column: pone.0218928.s004.xlsx-Sheet1-Supplemental_Table_1_Flow_cytometry
Caption: then blocked using an anti-FC receptor antibody (BioLegend) and stained for surface markers (see **S1 Table**)  Flow cytometry antibodies.Clone and source of antibodies used for flow cytometry.(XLSX)  Click here for additional data file
Genes (9): CD19, CD38, CD4, CD44, CD8A, CXCR5, PTPRC, SDC1, SELL
